Paper: PMC3151497
Source: Rummagene, which extracts columns of genes from supplementary tables. Genes are given as human symbols even where the study used another organism, and not in the table's order.

Column: CFG2011-245137.nxml--Gene_symbol
Caption: for grade II, 12 genes for grade III, and 13 genes for grade IV (**Table 3**)  The marker genes of three different grades of ACMEPHB1LOC732229C12orf39MARVELD3LOC283677C20orf42SPTLC3KCNQ1OT1FLJ21062ATP13A5PDXDC1CNNM2ZBTB39C6orf89LOC116236FKHL18CTRLTIRAPNEUROG1TMEM44RPUSD1DHRS7AKAP7PDE3BC20orf160PKMYT1TRPV2LEFTY2C20orf77MOBKL2CSTACGGA3VAV1TXNRD2SP100LCP2RHEB
Genes (32): AKAP7, ATP13A5, C6orf89, CCM2L, CNNM2, CTRL, DHRS7, EPHB1, FERMT1, FOXS1, GGA3, LCP2, LEFTY2, MARVELD3, MOB3C, NEUROG1, PDE3B, PDXDC1, PKMYT1, RHEB, RPRD1B, RPUSD1, SP100, SPTLC3, SPX, STAC, TIRAP, TMEM44, TRPV2, TXNRD2, VAV1, ZBTB39
